Paper: PMC10853574
Source: Rummagene, which extracts columns of genes from supplementary tables. Genes are given as human symbols even where the study used another organism, and not in the table's order.

Column: JCMM-28-e18133.nxml-TABLE_2-Gene
Genes (6): GAPDH, SOX9, ACAN, MMP13, COL2A1, YAP1
